Paper: PMC5835543
Source: Rummagene, which extracts columns of genes from supplementary tables. Genes are given as human symbols even where the study used another organism, and not in the table's order.

Column: main.nxml--Gene
Genes (6): BDNF, COMT, DRD1, DRD2, DRD3, SLC6A3
